Gene lists read by software from the paper's tables and supplementary files (Rummagene). Names were converted to human gene symbols, whatever the organism studied; row order is not kept.

Genes (8): WTAP, ALKBH5, MMP9, METTL14, FTO, METTL3, GAPDH, IL6
Column: ijmm-57-01-05689.nxml-Table_I-Gene

Paper: PMC12634064
